Paper: PMC5896932
Gene lists read by software from the paper's tables and supplementary files (Rummagene). Names were converted to human gene symbols, whatever the organism studied; row order is not kept.

Column: mbc-29-937.nxml--Protein_name
Caption: data from all ARF-dependent and -independent proteins examined at cold temperatures are summarized in **Table 1**  Numerous Golgi-localized proteins show disrupted localization patterns during cold shiftsERGIC53Golgin-160β-COPGBF1p115GM130GRASP65GiantinManIIAP-1GGA2GGA3BIG1BIG2Golgin-97GCC1GCC2p230TGN46
Genes (13): ARFGEF2 GCC2 ARHGAP4 GGA2 GOLGA4 GORASP1 LMAN1 GOLGA2 GGA3 GCC1 GBF1 ARFGEF1 TGOLN2
